Paper: PMC5341258
Gene lists read by software from the paper's tables and supplementary files (Rummagene). Names were converted to human gene symbols, whatever the organism studied; row order is not kept.

Column: oncotarget-07-83462-s002.xlsx-Sheet1-Supplementary_Table_S1_Genes_differentially_expressed_between_PC-3_rtTA2_tdTom_and_PC-3_rtTA2_TTP-tdTom_cells_Dox-treated_for_4_hr
Caption: were identified as being altered by TTP induction in PC-3 cells (Figure 7B and **Supplementary Table S1**)
Genes (1727): AADAT, AASDHPPT, ABCD3, ABCE1, ABHD10, ABHD13, ABHD3, ABRACL, ACADM, ACADSB, ACAP2, ACBD3, ACER3, ACP1, ACSL3, ACTL6A, ACTN4, ACTR3, ADAM10, ADAM9, ADAMTS1, ADAMTS15, ADAMTS6, ADD3, ADIPOR1, ADORA2B, ADSS2, AEBP2, AFF4, AFG2A, AGK, AGPAT5, AHCYL2, AHR, AIDA, AIMP1, AIRIM, AKAP11, AKIRIN1, ALG10, ALG10B, ALG11, ALS2, AMACR, AMER1, AMFR, AMMECR1, AMOTL2, ANKIB1, ANKRD12, ANKRD13C, ANKRD33B, ANKRD36B, ANKRD39, ANKRD50, ANLN, ANO6, ANP32B, ANP32D, ANP32E, ANXA1, ANXA4, AP1S2, AP4E1, APIP, APOOL, APPBP2, APPL1, APPL2, ARCN1, ARF4, ARF6, ARFGAP3, ARFGEF2, ARHGAP11A, ARHGAP18, ARHGAP24, ARHGAP26, ARHGAP29, ARID2, ARID4B, ARK2N, ARL1, ARL13B, ARL15, ARL5A, ARL5B, ARLN, ARMC1, ARMCX5, ARPC5, ARPP19, ARSJ, ASB7, ASCC3, ASF1A, ASPH, ASXL2, ATAD1, ATAD2, ATF2, ATG12, ATG4C, ATL3, ATP11B, ATP1B1, ATP2A2, ATP2B4, ATP6AP2, ATP6V1A, ATP6V1C1, ATP6V1G1, ATR, ATXN1L, AURKAIP1, AZI2, AZIN1, B2M, B3GALNT1, B3GLCT, B3GNT2, B3GNT5, B4GALT1, B4GALT2, B4GALT4, B4GALT6, BAG2, BARD1, BAZ1A, BBS10, BBS7, BBX, BCAP29, BCAS2, BCKDHB, BCLAF1, BET1, BHLHE40, BHLHE41, BICD2, BIRC2, BIRC3, BIRC6, BLOC1S6, BLTP3B, BMAL2, BMI1, BMP2K, BMPR2, BNIP2, BNIP3, BNIP3L, BOLA3, BORCS7, BPNT2, BRIX1, BRMS1L, BROX, BTAF1, BTBD1, BTBD3, BTG3, C11orf58, C12orf75, C1D, C1GALT1C1, C1orf52, C4orf46, C5orf15, C5orf24, CAAP1, CAB39, CALD1, CAMSAP2, CAND1, CAPN7, CAPZA1, CAPZA2, CARNMT1, CASD1, CASP3, CAT, CAV2, CBL, CBX4, CCBE1, CCDC112, CCDC47, CCDC50, CCDC59, CCDC6, CCDC71, CCDC82, CCDC88A, CCN1, CCNA2, CCNC, CCND1, CCNDBP1, CCNH, CCNI, CCNT1, CCNY, CCNYL1, CCSAP, CCT6A, CCT8, CCZ1, CCZ1B, CD164, CD274, CD2AP, CD9, CDC25A, CDC27, CDC40, CDC42EP3, CDC42SE1, CDC45, CDC50A, CDC5L, CDC73, CDCA4, CDH11, CDK1, CDK17, CDK19, CDK6, CDK7, CDR2, CENPN, CENPW, CEP104, CEP120, CEP135, CEP170, CEP192, CEP20, CEP55, CEP97, CEPT1, CERS6, CETN3, CFAP20, CFAP418, CFL2, CGAS, CGGBP1, CHAMP1, CHCHD2, CHD1, CHEK1, CHIC2, CHM, CHML, CHMP1B, CHMP2B, CHMP5, CHORDC1, CHST10, CHST12, CHSY1, CHUK, CILK1, CIP2A, CIPC, CISD2, CKAP2, CKAP2L, CLDN4, CLDND1, CLGN, CLIC4, CLINT1, CLK4, CLOCK, CLPTM1L, CLPX, CLTRN, CMAS, CMC1, CMPK1, CMTM6, CMTM8, CNIH1, CNN3, CNNM3, CNNM4, CNOT6L, CNST, COG3, COMMD2, COMMD8, COPS7A, COPS8, COQ10B, COX17, COX18, CPE, CPEB4, CPNE3, CPOX, CPSF2, CREBL2, CRIM1, CRIPT, CRISPLD1, CRK, CRKL, CRY1, CSTF3, CTDSPL2, CTPS1, CUL2, CUL4A, CUL5, CWF19L2, CXCL1, CXCL6, CXCL8, CXorf38, CYCS, CYP2U1, CYP51A1, CYRIB, DARS1, DBR1, DBT, DCAF6, DCK, DCLRE1A, DCP1A, DCPH1, DCUN1D1, DCUN1D4, DDA1, DDHD2, DDIAS, DDX10, DDX18, DDX21, DDX3X, DDX5, DDX52, DDX59, DEGS1, DENND6A, DENR, DEPDC1B, DESI2, DGKE, DHX15, DHX36, DHX40, DIMT1, DIP2B, DIPK2A, DKK1, DLAT, DLD, DLG1, DLGAP5, DLX1, DNAJA1, DNAJB11, DNAJB14, DNAJB4, DNAJB6, DNAJC19, DNAJC21, DNAJC3, DNAL1, DPY19L4, DPY30, DR1, DSC2, DSCC1, DSG2, DSTN, DTWD2, DUSP11, DUSP4, DUSP7, DYNC1I2, DYNC1LI1, DYNC1LI2, DYNLT3, E2F7, E2F8, EBAG9, EDEM1, EDEM3, EDIL3, EEA1, EEF1E1, EEIG2, EFNB2, EFR3A, EIF1, EIF1AX, EIF2A, EIF2B4, EIF2S1, EIF3C, EIF3J, EIF4A2, EIF5A2, ELF1, ELK3, ELK4, ELL2, ELMOD2, ELOA, ELOVL5, EMC2, EML4, EMP1, ENO2, ENOPH1, ENPP1, ENPP4, EP300, EPAS1, EPDR1, EPHA2, EPS8, ERBIN, ERCC3, ERCC4, ERCC8, ERGIC2, ERI2, ERLEC1, ERLIN2, ERO1A, ERRFI1, ESF1, ESM1, ESYT2, ETAA1, ETFRF1, ETNK1, ETS1, ETS2, EVA1A, EXOC2, EXOC5, EXOC8, EXOSC9, EXPH5, EYA4, EZR, F2R, F2RL1, FAABTP, FAF2, FAIM, FAM111A, FAM117B, FAM133B, FAM174A, FAM177A1, FAM204A, FAM20B, FAM3C, FAM76B, FAM91A1, FANCB, FAR1, FBN1, FBXL14, FBXL17, FBXO27, FBXO28, FBXO3, FBXO30, FBXO45, FBXO8, FBXO9, FCHO2, FDFT1, FDX1, FECH, FEM1B, FEM1C, FERMT2, FGD6, FGF2, FGF5, FGFRL1, FHIP1A, FHIP2A, FIGN, FKBP14, FNBP1L, FNDC3B, FNIP1, FNIP2, FOXA1, FOXJ3, FRA10AC1, FRMD3, FRMD6, FRYL, FST, FSTL1, FTSJ1, FUBP1, FUBP3, FUNDC1, FYTTD1, FZD3, FZD5, FZD6, FZD8, G0S2, G2E3, G3BP1, GABARAPL2, GADD45A, GALNT11, GARRE1, GAS2L3, GATA6, GBE1, GBP3, GCA, GCC2, GCH1, GCLC, GCLM, GCSH, GFM1, GFPT1, GID4, GINS1, GJA1, GLIPR1, GLRX, GLS, GLUD1, GMCL1, GMFB, GMNN, GNA13, GNAI1, GNB4, GNG10, GNG12, GNPDA2, GNPNAT1, GOLGA5, GOLGA7, GOLIM4, GOLM2, GOLT1B, GOPC, GPAM, GPD2, GPN3, GPR180, GPR3, GREB1L, GRPEL2, GRPR, GRSF1, GSR, GTF2A1, GTF2E2, GTF2F2, GTF3C3, GTPBP10, GTPBP4, GULP1, GXYLT1, H3-3B, HACD2, HAPSTR1, HAT1, HAUS6, HBEGF, HCCS, HCFC2, HDAC2, HDAC9, HDGFL3, HDHD2, HEG1, HELZ, HERPUD2, HES1, HEY1, HIF1A, HIGD1A, HINT3, HIPK1, HIPK2, HK2, HLTF, HMGB2, HMGCS1, HMGN3, HMGN4, HMGN5, HMMR, HNRNPAB, HNRNPF, HNRNPH1, HOMER1, HOOK3, HOXA13, HPCAL1, HPS5, HPSE, HS2ST1, HSD17B12, HSD17B7, HSDL1, HSPA13, HSPA4L, HSPH1, HTATSF1, HUS1, HYCC1, IARS1, ID1, ID2, IDE, IDH1, IDH3A, IDI1, IDS, IER3, IER3IP1, IFIT2, IFIT5, IFNAR1, IFRD1, IKBIP, IKZF5, IL1RAP, IL6ST, IMPA1, IMPACT, INCENP, ING3, INTS1, INTS12, IPO11, IPO7, IQGAP1, IREB2, IRGQ, ISCA1, ISOC1, ITFG1, ITGA2, ITGB1, ITM2B, ITSN2, JAG1, JAM3, JCAD, JKAMP, JRKL, KAT6A, KATNAL1, KATNBL1, KBTBD2, KBTBD6, KCMF1, KCNMA1, KCTD12, KCTD3, KCTD5, KCTD9, KIAA0040, KIAA1143, KIF11, KIF14, KIF18A, KIF20B, KIF23, KIF5B, KIFBP, KLF10, KLF4, KLHL21, KLHL4, KLHL42, KLHL9, KNTC1, KPNA3, KPNA6, KRAS, KRCC1, KRR1, LACC1, LAMP2, LANCL1, LARP4, LARS1, LATS2, LBR, LEMD3, LEPROTL1, LHFPL6, LIFR, LIMS1, LIN52, LIN7C, LIN9, LMAN1, LMNB1, LNPK, LPAR3, LPCAT4, LPGAT1, LRATD1, LRCH1, LRIF1, LRIG2, LRP11, LRP12, LRP6, LRRC58, LRRC8C, LRRCC1, LRRFIP1, LSM12, LTN1, LTV1, LYAR, LYPLA1, LYRM7, MACIR, MAD2L1, MAGEE1, MAGEF1, MAK16, MAL2, MAN1A1, MAN1A2, MANEA, MAP1B, MAP1LC3B, MAP2K1, MAP2K4, MAP3K2, MAP3K20, MAP3K7, MAP4K5, MAP9, MAPK1, MAPK6, MAPRE1, MARCHF5, MARCHF6, MARCHF7, MARCKS, MARS2, MAT2B, MB21D2, MBD2, MBLAC2, MBNL1, MCCC2, MCFD2, MCUR1, MDM2, ME1, ME2, MED10, MED13, MED13L, MED17, MED18, MED26, MED9, MEF2D, MEGF9, METAP2, METTL14, MEX3A, MEX3C, MEX3D, MFAP3, MFN1, MFSD6, MGAT2, MIB1, MICB, MICU2, MIS18A, MKLN1, MLLT11, MMADHC, MMGT1, MMP14, MMRN1, MMUT, MNAT1, MOB1A, MOCS2, MON2, MORC3, MOSMO, MPHOSPH6, MPLKIP, MRGBP, MRPL13, MRPL19, MRPL3, MRPL32, MRPL34, MRPL42, MRPL44, MRPL50, MRPS10, MRPS30, MSANTD4, MSH2, MSI2, MSRA, MSX1, MTAP, MTDH, MTFR1, MTHFD2, MTM1, MTMR10, MTMR12, MTMR6, MTPN, MTR, MTX2, MYADM, MYC, MYL12A, MYO1B, MYO5C, MYOF, MZT1, N4BP1, NAA20, NAA25, NAA30, NAA38, NAA50, NAF1, NAMPT, NAP1L2, NAP1L3, NAPG, NARS1, NBN, NBPF14, NBR1, NCAPG2, NCEH1, NCK1, NCKAP1, NCOA4, NDFIP1, NDFIP2, NDUFA5, NDUFA9, NDUFB5, NDUFB6, NDUFS1, NDUFS4, NECAP1, NEDD1, NEIL3, NEK7, NET1, NETO2, NEXN, NF1, NFAT5, NFE2L2, NFE2L3, NFU1, NFYB, NGDN, NHLRC2, NIPA1, NIPAL3, NIPSNAP3A, NMD3, NOAZFP, NOC3L, NOG, NOL11, NOM1, NOTCH1, NOVA1, NPR3, NPTN, NR3C1, NRBF2, NRDE2, NRIP1, NRP1, NSL1, NSMCE3, NSRP1, NSUN2, NT5DC1, NT5DC3, NUAK1, NUDCD1, NUDCD2, NUDT11, NUDT12, NUDT19, NUDT21, NUF2, NUFIP2, NUP107, NUP133, NUP153, NUP155, NUP160, NUP35, NUP42, NUP58, NUS1, OAT, OCLN, OGDH, ONECUT2, ORC2, ORC6, ORMDL1, OSBPL11, OSBPL1A, OSER1, OSGIN2, OSMR, OSTF1, OSTM1, OTUD4, OTUD6B, OXR1, OXSR1, PABIR1, PABIR2, PACC1, PAFAH1B2, PAIP1, PAK1IP1, PAK2, PALM2AKAP2, PALS1, PANK3, PANX1, PAPOLA, PAPSS2, PARG, PAWR, PBK, PCDH20, PCDHB2, PCF11, PCGF3, PCID2, PCNP, PCNX4, PDCD10, PDCL, PDCL3, PDE6D, PDK1, PDP1, PDS5A, PDS5B, PERP, PEX1, PEX13, PEX3, PFDN2, PFDN4, PFN2, PGM2, PGRMC1, PHACTR2, PHAX, PHF5A, PHF6, PHIP, PHLDA1, PHLDA2, PHLPP1, PI4K2B, PIAS2, PIGK, PIGP, PIGX, PIK3CA, PIK3R1, PIK3R4, PIM3, PIP4K2A, PIP4P2, PIP5K1A, PJA2, PKIA, PKN2, PLAU, PLAUR, PLCB4, PLCXD3, PLD6, PLEKHF2, PLGRKT, PLOD2, PLPP3, PLS1, PLSCR1, PM20D2, PNN, PNO1, PNPT1, PNRC2, POFUT1, POGLUT3, POLK, POLQ, POLR1D, POLR1F, POLR2B, POLR2J3, POLR2K, POLR2M, POLR3F, POLR3G, POLR3K, POM121, POM121C, POMK, PPAT, PPDPF, PPFIA1, PPFIBP1, PPIL4, PPIP5K2, PPM1A, PPM1B, PPM1F, PPP1CB, PPP1CC, PPP1R12A, PPP1R15B, PPP1R2, PPP1R3D, PPP2CB, PPP2R5E, PPP3R1, PPP4R2, PPP6C, PPP6R3, PPTC7, PRDX3, PRELID3B, PREPL, PRICKLE1, PRKAA1, PRKAA2, PRKACB, PRKAR1A, PRKCA, PRKCD, PRKCH, PRNP, PROCR, PRPS2, PRR11, PRRC1, PRRG1, PRRG4, PRSS35, PRXL2C, PSAT1, PSMA1, PSMB2, PSMB3, PSMC6, PSMD10, PSMD12, PSME4, PTAR1, PTGES3, PTHLH, PTP4A1, PTP4A2, PTPN11, PTPN12, PTPN14, PTPN4, PTPRK, PTS, PURA, PURB, PUS7, QKI, QSER1, RAB10, RAB11FIP2, RAB12, RAB14, RAB18, RAB1A, RAB21, RAB22A, RAB23, RAB27A, RAB27B, RAB2A, RAB33B, RAB3IP, RAB4A, RAB5A, RAB6A, RAB9A, RABGGTB, RAD1, RAD51AP1, RAD54B, RAP1A, RAP1B, RAP2A, RASA2, RASSF8, RAVER2, RB1, RBL1, RBM18, RBM3, RBM7, RBM8A, RCBTB1, RCN2, RCOR1, RDX, RECQL, REEP5, RELL1, RESF1, REST, REV3L, RFC5, RFK, RFX5, RFX7, RGS17, RHEB, RHOB, RHOBTB3, RHOQ, RHPN2, RIF1, RIMOC1, RIN2, RIOK1, RIOK3, RIPK2, RIPK4, RLIG1, RLIM, RMDN1, RMND5A, RND3, RNF11, RNF138, RNF149, RNF182, RNF19A, RNF6, RNGTT, ROCK1, ROCK2, ROR1, RP2, RP9, RPAP3, RPF2, RPGR, RPS27L, RPS6KA3, RPS6KA5, RPS6KA6, RRAGC, RRM2, RRP15, RRS1, RSL24D1, RSRC1, RTCA, RTN4, RUMY1, RUMY2, RUMY4, RWDD4, RYBP, SACK1D, SACM1L, SAMD4A, SAMD5, SAMD8, SAMTOR, SAP18, SAR1B, SASS6, SAV1, SBDS, SBF2, SC5D, SCAF11, SCAMP1, SCARB2, SCD, SCFD1, SCLT1, SCML1, SCOC, SCP2, SCYL2, SDC4, SDE2, SDHD, SEC22A, SEC22B, SEC23A, SEC23B, SEC24A, SEC24B, SEC62, SEC63, SEH1L, SEL1L, SELENOF, SELENOI, SELENOK, SELENOT, SEMA3A, SENP2, SENP5, SEPHS1, SEPTIN10, SEPTIN11, SEPTIN7, SERINC1, SERINC3, SERPINB2, SERPINB5, SERPINB8, SERTAD2, SESTD1, SETD3, SETD7, SF1, SF3A1, SF3B6, SFPQ, SFXN1, SGCB, SGCE, SGO1, SGPP1, SH2B3, SH3BGRL2, SH3GLB1, SHCBP1, SHISA3, SIKE1, SIM2, SINHCAF, SIRT1, SKAP2, SKIC3, SKIL, SKP2, SLAIN2, SLBP, SLC12A4, SLC16A7, SLC17A5, SLC18A2, SLC20A1, SLC20A2, SLC25A16, SLC25A17, SLC25A24, SLC25A36, SLC25A43, SLC25A46, SLC26A2, SLC2A1, SLC30A1, SLC30A5, SLC30A6, SLC30A7, SLC30A9, SLC33A1, SLC35A3, SLC35A5, SLC35E3, SLC35F5, SLC36A4, SLC38A1, SLC38A2, SLC39A10, SLC39A14, SLC39A6, SLC39A8, SLC41A1, SLC71A1, SLIT2, SLK, SLMAP, SLU7, SMAD2, SMAD5, SMARCA1, SMARCA5, SMARCAD1, SMC1A, SMC2, SMC3, SMC4, SMC5, SMC6, SMCHD1, SMIM13, SMIM15, SMIM3, SMIM8, SMNDC1, SNAI2, SNAPC1, SNAPC3, SNRK, SNRNP27, SNRNP48, SNRPB2, SNTB2, SNX13, SNX24, SNX4, SNX7, SNX9, SOAT1, SOCS4, SOCS5, SOCS6, SON, SOS1, SOS2, SOWAHC, SOX4, SOX7, SP3, SP4, SPAG1, SPCS3, SPIN1, SPIN4, SPOPL, SPRED1, SPRY1, SPRY2, SPRY4, SPRYD7, SPSB1, SPTLC1, SPTSSA, SPTY2D1, SQLE, SREK1IP1, SRFBP1, SRGN, SRI, SRSF2, SRSF6, SRSF7, SRSF8, SS18, SSB, SSR3, ST13, ST3GAL4, STAG2, STAM, STAM2, STAMBPL1, STAT1, STAU1, STC1, STEEP1, STIM2, STK17A, STK17B, STK26, STK38L, STK39, STMP1, STRN, STX12, STX6, STX7, STXBP1, STXBP3, STYX, SUCLA2, SUCO, SUDS3, SUMO1, SUSD5, SUZ12, SWAP70, SYNJ2BP, SYPL1, TACC1, TAF12, TAF13, TAF1B, TAF2, TAF5L, TAF9, TANC1, TANK, TAOK1, TAOK3, TAX1BP1, TBC1D31, TBC1D8B, TBC1D9, TBCA, TBK1, TBX3, TCEA1, TCEAL1, TCEAL9, TDG, TDP2, TEAD1, TENT4B, TERF1, TERF2IP, TFAM, TFAP2C, TFB2M, TFPI, TFPI2, TGFBR1, TGFBR2, TGOLN2, THAP1, THAP5, THAP6, THOC2, THOC3, TIA1, TIFA, TIMM17A, TIMM8A, TIMMDC1, TIPARP, TIPIN, TIPRL, TLCD4, TM2D1, TM4SF1, TM7SF3, TM9SF2, TMA16, TMED10, TMED5, TMED7, TMED8, TMEM106B, TMEM123, TMEM145, TMEM14A, TMEM156, TMEM158, TMEM161B, TMEM165, TMEM167A, TMEM185B, TMEM192, TMEM200A, TMEM209, TMEM230, TMEM237, TMEM33, TMEM38B, TMEM41B, TMEM47, TMEM50B, TMEM64, TMEM65, TMEM67, TMEM87B, TMOD3, TMTC1, TMTC2, TMTC3, TMX1, TMX3, TNFRSF10A, TNFRSF21, TNKS2, TNPO1, TOB1, TOB2, TOM1L1, TOM1L2, TOMM20, TOP1, TOP2A, TOP2B, TOPORS, TOR1A, TOR1AIP1, TOR1AIP2, TOX, TP53BP2, TPD52, TPP2, TPR, TRA2A, TRAF3, TRAF6, TRAK2, TRAM1, TRAPPC10, TRAPPC11, TRAPPC4, TRAPPC6B, TRHDE, TRIB1, TRIM33, TRIM58, TRIM59, TRIM8, TRIQK, TRPM7, TRUB1, TSG101, TSNAX, TSPAN13, TTC14, TTC32, TTC7B, TTF1, TTPAL, TUBGCP3, TVP23B, TWF1, TWSG1, TXN, TXNDC9, TXNRD1, TYW3, UBA2, UBA6, UBASH3B, UBE2A, UBE2C, UBE2D1, UBE2J1, UBE2K, UBE2N, UBE2S, UBE2T, UBE2V2, UBE2W, UBE3A, UBE3C, UBL3, UBLCP1, UBQLN1, UBR1, UBR3, UBTD2, UBXN2A, UBXN2B, UBXN4, UCHL5, UCK2, UFL1, UFM1, UGDH, UHMK1, UNG, USF3, USP1, USP12, USP13, USP14, USP16, USP24, USP25, USP38, USP6NL, UST, UTP11, UTP15, UTP20, UTP23, UXS1, VAMP3, VAMP4, VAPA, VAPB, VBP1, VCPIP1, VDAC2, VGLL3, VKORC1L1, VMA12, VMA21, VPS26A, VPS26C, VPS36, VPS37A, VPS41, VPS4B, VPS50, VRK1, VTA1, WASF1, WASHC4, WASL, WBP11, WBP4, WDFY1, WDR35, WDR36, WDR43, WDR44, WDR45B, WDR7, WDR75, WDR89, WNT7A, WRN, WRNIP1, WSB1, WWC2, WWC3, WWP1, WWTR1, XIAP, XK, XPO4, XRN1, XTBD1, YAF2, YBX3, YEATS4, YES1, YIPF4, YIPF5, YIPF6, YTHDF3, YWHAG, YWHAQ, YWHAZ, YY1, ZBTB1, ZBTB10, ZBTB11, ZBTB33, ZBTB43, ZC2HC1A, ZC3H11A, ZC3H12B, ZC3H7A, ZCCHC24, ZCRB1, ZDHHC20, ZDHHC21, ZDHHC5, ZDHHC9, ZFAND1, ZFAND6, ZFP36L1, ZFP36L2, ZFR, ZFYVE16, ZKSCAN2, ZKSCAN8, ZMAT3, ZMPSTE24, ZMYM1, ZNF12, ZNF146, ZNF207, ZNF260, ZNF264, ZNF267, ZNF28, ZNF280C, ZNF326, ZNF367, ZNF395, ZNF420, ZNF451, ZNF468, ZNF503, ZNF614, ZNF621, ZNF624, ZNF639, ZNF644, ZNF649, ZNF770, ZNF791, ZNF799, ZNF800, ZNF804A, ZNHIT6, ZYG11B, ZZZ3
